Gene lists read by software from the paper's tables and supplementary files (Rummagene). Names were converted to human gene symbols, whatever the organism studied; row order is not kept.

Genes (184): PCCA, INVS, MYO1E, ITGB4, PTPRO, CLCNKB, ARNT2, AGXT, RPGRIP1L, BBS10, FRAS1, SLC34A1, BBS4, CEP164, NPHP4, LYZ, AVP, SOX17, SLC7A9, GATA3, CD2AP, CLDN16, GNA11, BICC1, NEK8, SLC26A3, HNF1B, OCRL, VIPAS39, WDR19, LCAT, DHCR7, SMARCAL1, PKD2, SLC2A2, REN, CC2D2A, LMX1B, CASR, SLC5A2, KANK2, KCNJ10, SLC22A12, BBS12, FREM2, AQP2, SPINT2, SCNN1B, ATP6V0A4, EGF, ARHGDIA, ARL13B, NNT, SLC9A3, NOTCH2, MYH9, AVPR2, CLDN19, CA2, SCNN1A, CYP11B2, TRIM32, SLC12A3, ALMS1, WNT4, GLB1, CUBN, IQCB1, INF2, CEP41, PDSS2, MKKS, ALG8, SDCCAG8, ADAMTS13, COL4A3, PLVAP, CEP290, WT1, DMP1, MAFB, SALL4, OFD1, PKHD1, MED28, COL4A5, EGFR, B9D2, BSND, MKS1, XPNPEP3, TMEM216, WNK1, NPHP3, NPHS1, TMEM237, SLC12A1, FAN1, HSD11B2, EYA1, POMC, ZMPSTE24, MMACHC, FXYD2, ZNF423, NUP214, SLC6A20, TRPC6, GLA, NHERF1, GLIS3, SIX5, SLC4A4, VPS33B, UMOD, PHEX, ATP6V1B1, CNNM2, SCARB2, WNK4, NPHP1, IFT122, CFH, ANOS1, PAX2, SCNN1G, SLC3A1, BBS2, TCTN1, COL4A4, CLCN5, NEK1, SLC4A1, COQ2, CA12, DGUOK, NPHS2, AP2S1, INPP5E, TTC21B, BCS1L, PLCE1, CTNS, LRP2, CCNQ, COL4A1, UPK3A, ANKS6, AHI1, NR0B1, HPRT1, GLIS2, WDR35, SLC34A3, APRT, PKD1, TMEM67, CLDN10, BBS9, BBS1, CD151, SALL1, SLC7A7, EHHADH, STAR, SLC6A19, NR3C2, LAMB2, CFHR5, FN1, FREM1, IFT140, SARS2, IFT172, ACTN4, KIF7, TTC8, KCNJ1, SPINK5, FGF23, AGTR1, COQ6, RRM2B, DGKE
Column: CGE-99-236.nxml--Gene
Caption: urinalysis abnormality, including hematuria or proteinuria (4/21; 19.0%), structural abnormalities in the kidney (9/16; 56.**3**)  Clinical and genetic data of patients in whom disease‐causative gene variants were identifiedPKD1GenePKHD1COL4A3COL4A4AGXTCLCNKBSLC12A1SLC12A3SLC4A1SLC26A3

Paper: PMC7839754
